Paper: PMC10624900 (part 5 of 7)
Source: Rummagene, which extracts columns of genes from supplementary tables. Genes are given as human symbols even where the study used another organism, and not in the table's order.

Column: 41467_2023_42825_MOESM9_ESM.xlsx-CD8_T_cell_4-Wilcoxon_Rank_Sum_Test_implemented_in_Seurat_FindMarkers
Caption: performed iterative clustering of the T cells in our dataset and resolved them into **6**  Supplementary Data 6
Genes (33): AGAP1, AGPAT4, AGTPBP1, ARID5B, C1orf21, DTHD1, ITGA4, KLRG1, LYST, MBP, NCALD, PDGFD, PHACTR2, PPP2R5C, PRR5L, PTPRJ, PTPRM, PYHIN1, RABGAP1L, RAP1GAP2, RASGRP1, RIPOR2, RUNX1, SAMD3, SGCD, ST8SIA6, STK38, SYNE1, TAFA1, TGFBR3, TOX, ZEB2, ZNF831

Column: 41467_2023_42825_MOESM9_ESM.xlsx-NK_NKT-Wilcoxon_Rank_Sum_Test_implemented_in_Seurat_FindMarkers
Caption: performed iterative clustering of the T cells in our dataset and resolved them into **6**  Supplementary Data 6
Genes (88): ABHD2, AGPAT4, AGTPBP1, AKNA, AOAH, ATP8B4, BCR, BIN2, C1orf21, CARD11, CD247, CD38, CEMIP2, CEP78, CMIP, DGKD, DOCK5, EIF4G3, FCGR3A, FNDC3B, GAS7, GFOD1, GK5, GNG2, GNPTAB, GPATCH8, GSAP, HAVCR2, HEG1, HELZ, HIPK2, HSH2D, HSPA1A, IGF1R, IGF2R, IRF8, JAZF1, KCNQ5, KLRD1, LDB2, LITAF, LPCAT1, LYST, MAP3K8, MAPRE2, MCTP2, MTSS1, MYO1F, NCALD, NCAM1, NCOA1, NFE2L2, NKG7, OSBPL5, PDGFD, PEAK1, PIK3AP1, PIK3R5, PLAC8, PLCL2, PPM1L, PRF1, PTPN12, PTPRJ, PYHIN1, RAP1GAP2, RIN3, SAMD3, SCLT1, SETBP1, SLA2, SORL1, SPON2, ST8SIA6, SYNE1, TAOK3, TBXAS1, TFDP2, TGFBR3, TLE1, TRAPPC10, TTC38, UTRN, VAV3, XYLT1, YES1, ZBTB16, ZEB2

Column: 41467_2023_42825_MOESM9_ESM.xlsx-CD_4_T_cell-Wilcoxon_Rank_Sum_Test_implemented_in_Seurat_FindMarkers
Caption: performed iterative clustering of the T cells in our dataset and resolved them into **6**  Supplementary Data 6
Genes (50): ABTB3, ACVR2A, ADAM19, ADD3, ANK3, ARHGAP15, ARID5B, BACH2, BCL2, BIRC3, CDC14A, CERS6, CSGALNACT1, DUSP16, ETV6, FAAH2, FHIT, FUT8, GNAQ, ICOS, IL7R, INPP4B, KLF2, LDLRAD4, LEF1, MAML2, MAST4, MB21D2, MCUB, MDFIC, NELL2, PAG1, PDE3B, PHACTR2, PHTF2, PRKCA, PSMA1, RASSF3, RIPOR2, RUNX1, SAMHD1, SERINC5, SESN3, STAT5B, TAB2, TCF7, TESPA1, TIAM1, TSHZ2, TTC39C

Column: 41467_2023_42825_MOESM12_ESM.xlsx-Selected_AD_GWAS_genes_cluster-Cluster_1
Caption: ratio greater than 1.1 based on the European Bioinformatics Institute GWAS Catalog (Supplementary Data **9**)  Supplementary Data 9
Genes (8): CNTNAP2, DIRAS2, FAM163A, GRIN2B, LINC02210-CRHR1, RIMBP2, VSNL1, WNT3

Column: 41467_2023_42825_MOESM12_ESM.xlsx-Selected_AD_GWAS_genes_cluster-Cluster_2
Caption: ratio greater than 1.1 based on the European Bioinformatics Institute GWAS Catalog (Supplementary Data **9**)  Supplementary Data 9
Genes (6): CATSPERB, CDC42SE2, KIR3DL2, MS4A2, PAX5, ZAP70

Column: 41467_2023_42825_MOESM12_ESM.xlsx-Selected_AD_GWAS_genes_cluster-Cluster_3
Caption: ratio greater than 1.1 based on the European Bioinformatics Institute GWAS Catalog (Supplementary Data **9**)  Supplementary Data 9
Genes (12): ACSL6, AGT, CDHR3, CHST1, CLDN18, DDAH1, KCNN3, LRAT, MED12L, MSX2, SCARA3, SMIM45

Column: 41467_2023_42825_MOESM12_ESM.xlsx-Selected_AD_GWAS_genes_cluster-Cluster_4
Caption: ratio greater than 1.1 based on the European Bioinformatics Institute GWAS Catalog (Supplementary Data **9**)  Supplementary Data 9
Genes (17): CACNA1A, CADM2, CBLC, CNTNAP5, CSMD1, ERBB4, FANCD2OS, FBXO40, HNF4G, MYO16, NEGR1, NRXN1, REDIC1, SLC24A4, SRCIN1, TACR3, TECTA

Column: 41467_2023_42825_MOESM12_ESM.xlsx-Selected_AD_GWAS_genes_cluster-Cluster_5
Caption: ratio greater than 1.1 based on the European Bioinformatics Institute GWAS Catalog (Supplementary Data **9**)  Supplementary Data 9
Genes (11): BMP1, CACNA2D3, CLU, FBXL7, GPC6, LINGO2, MS4A3, PDE1A, THSD4, TNXB, TSKU

Column: 41467_2023_42825_MOESM12_ESM.xlsx-Selected_AD_GWAS_genes_cluster-Cluster_6
Caption: ratio greater than 1.1 based on the European Bioinformatics Institute GWAS Catalog (Supplementary Data **9**)  Supplementary Data 9
Genes (25): ABCA1, ABI3, AP2A2, APOC1, ATP8B4, BIN1, CASS4, CD33, CENPM, CR1, FRMD4A, GAB2, HBEGF, HDAC9, HLA-DQA1, HLA-DRB1, MS4A4A, MS4A6A, NCK2, PTK2B, SLC2A9, SORL1, SPATC1, STK32B, TREM2

Column: 41467_2023_42825_MOESM12_ESM.xlsx-Selected_AD_GWAS_genes_cluster-Cluster_7
Caption: ratio greater than 1.1 based on the European Bioinformatics Institute GWAS Catalog (Supplementary Data **9**)  Supplementary Data 9
Genes (105): AARS2, ABCA7, ACER3, AHNAK, ALDH4A1, ANGPT4, ANKRD31, ANTXR1, APH1B, APOE, ARIH1, ARL17B, ATM, BCAM, BCL10, BCL3, BLOC1S4, BSG, C11orf65, CAMSAP1, CCDC171, CCDC85C, CD2AP, CD55, CDR2L, CELF2, CYB561, DAPL1, DVL2, ECHDC3, EDAR, EPOP, ERN1, FANCD2, FBXL13, FERMT2, FNIP1, GPBP1, HAUS3, IL19, KIAA0232, MAP2K5, MAP4K4, MAPK7, MARK4, MGME1, MME, MPP7, MROH1, MRPL39, MTHFD1L, NARS2, NCKAP5, NDUFA12, NECTIN2, NFIC, NHLRC3, NIT2, NOTCH1, OARD1, OVOL2, PCDH11X, PEX6, PFDN1, PICALM, PIK3C2G, PKNOX2, PLCG2, POLN, PPP1R37, PPP1R3B, PUS1, RAPGEF6, RBMS3, RERGL, RHBDF1, RMP64, RNF6, SACK1E, SENP7, SERINC5, SETD7, SFT2D2, SH2D4B, SHARPIN, SLC14A2, SLC2A13, SLC4A1AP, SORD, SORT1, SQSTM1, STK24, SUDS3, SYPL1, TMEM106B, TNRC6C, TOMM40, TRAPPC6A, TRH, TRIM56, TRIP4, TRPM1, USH2A, VRK3, WDR70

Column: 41467_2023_42825_MOESM12_ESM.xlsx-80_myeloid_GWAS_genes-ABCA1
Caption: ratio greater than 1.1 based on the European Bioinformatics Institute GWAS Catalog (Supplementary Data **9**)  Supplementary Data 9
Genes (69): ABI3, ACER3, AP2A2, APOC1, APOE, ATM, ATP8B4, BCL10, BCL3, BIN1, CACNA1A, CAMSAP1, CASS4, CD2AP, CD33, CELF2, CENPM, CLDN18, CR1, CYB561, DVL2, ECHDC3, EPOP, FANCD2, FBXO40, FNIP1, FRMD4A, GAB2, HBEGF, HDAC9, KIR3DL2, MAP4K4, MGME1, MROH1, MS4A4A, MS4A6A, MTHFD1L, NARS2, NCK2, NCKAP5, NECTIN2, NFIC, NHLRC3, NOTCH1, OVOL2, PEX6, PFDN1, PICALM, PLCG2, PPP1R3B, PTK2B, PUS1, RAPGEF6, RNF6, SERINC5, SFT2D2, SH2D4B, SLC2A13, SLC2A9, SORD, SORL1, SORT1, SPATC1, SQSTM1, STK32B, TOMM40, TRAPPC6A, TREM2, TRIP4

Column: 41467_2023_42825_MOESM12_ESM.xlsx-GWAS_FTD-Unnamed_0
Caption: ratio greater than 1.1 based on the European Bioinformatics Institute GWAS Catalog (Supplementary Data **9**)  Supplementary Data 9
Genes (35): ACTN3, ATP9B, BDH1, CFAP54, CHL1, COL28A1, DAAM1, FAT4, GATA4, GFRA2, HLA-DRA, HLA-DRB5, JAG1, LRRC37B, MAGI2, NDUFS1, NEDD1, NEIL2, PALM2AKAP2, PJA2, POFUT3, PRPF40A, RAB38, RRBP1, SHANK3, SLC26A3, SP1, ST18, STARD3NL, STMN2, TMEM106B, TNIK, TRMT11, UBE3C, ZFHX3

Column: 41467_2023_42825_MOESM12_ESM.xlsx-GWAS_MS-Unnamed_0
Caption: ratio greater than 1.1 based on the European Bioinformatics Institute GWAS Catalog (Supplementary Data **9**)  Supplementary Data 9
Genes (254): ABI3BP, ADCY3, AFF1, AKAP13, ALDH1L1, ALPK2, ANKRD55, ARHGAP26, ARHGEF3, ASF1A, ATF1, ATXN1, B4GALT5, BACH2, BATF, BATF3, BCAS1, BCL2, BCL2L11, BCL6, BCL9L, BHLHE40, C1orf52, CAMK2G, CARD11, CASP8, CBFA2T3, CBLB, CCDC12, CD2, CD200R1, CD226, CD28, CD48, CD58, CD6, CD86, CDH3, CDHR3, CHD7, CHST12, CIMAP1B, CLDN7, CLEC16A, CLEC2D, CNR2, COG6, CR1L, CRTAP, CSF2RB, CTSH, CXCR4, CYP24A1, DDX6, DIPK1A, DIRAS2, DLL4, DNMT3A, DOCK10, DPP4, DRAP1, ELMO1, ENTHD1, EOMES, EPPK1, EPS15L1, ERG, ESPN, ETS1, ETV3L, ETV7, EVI5, EXOC2, FAM167B, FAM221B, FAM241A, FBXO45, FCRL3, FLI1, FOXP1, FPR2, FRMD6, FUCA2, GALC, GATA3, GFI1, GIMAP6, GRB2, HBS1L, HHEX, HORMAD1, HTR3A, IFI30, IFITM3, IFNGR2, IGSF23, IKZF2, IKZF3, IL10RB, IL20RA, IL2RA, IL6, IL7R, ILDR1, INTS8, IQCB1, IRF8, ITPR1, JADE2, JAK1, JAZF1, KCP, KIF27, KLF3, KLF6, L3MBTL3, LBH, LCK, LCN6, LEF1, LIMK2, LIPG, LPCAT1, LPP, LRRC34, LTBR, LY86, LZTFL1, MAF, MALT1, MAP3K14, MAPK1, MAPK10, MAPK3, MCL1, MCTP1, MEF2C, MERTK, MINK1, MLLT10, MPO, MTHFR, MYBPC3, MYO5B, NAB1, NADK, NCF4, NCOA5, NCOR2, NDFIP1, NGRN, NLRC5, NPEPPS, NR1D1, NUDT12, OS9, PAPOLG, PDE3B, PDE4A, PDE4B, PHGDH, PHKG1, PHLDB1, PITPNM2, PLEK, PLXNC1, POU2AF1, PRDX5, PREP, PRICKLE1, PRR5L, PRXL2B, PTEN, PTPN11, PUS10, QTMAN, RAD51B, RASGEF1A, RCL1, RCOR1, RDX, RGCC, RGS1, RGS14, RGS21, RHOH, RORA, RPS6KA5, RRAS2, RUNX3, SAE1, SCAF11, SCAMP2, SETD1A, SFMBT1, SGSM2, SH2B3, SIDT1, SLAMF1, SLC2A4RG, SLC30A7, SLC6A16, SLC7A10, SLC7A6OS, SLC9B1, SMARCA4, SMG6, SOCS1, SOX8, SP140, SPMIP7, SPRED2, STAT3, STAT4, SYDE2, TAGAP, TBX6, TCF7, TERT, TET2, TGFBR3, THEMIS, TIMMDC1, TMEM244, TNFAIP8, TNFRSF1A, TNFSF14, TNIP2, TNIP3, TOX2, TRAF3, TRIM14, TRIM71, TTC28, TXK, TYK2, UBE2E3, UBXN6, UCK2, UNK, VANGL2, VCAM1, VMP1, WWOX, ZBTB38, ZBTB7B, ZC3HAV1, ZHX3, ZMIZ1, ZNF217, ZNF365, ZNF438, ZNF652, ZNHIT3

Column: 41467_2023_42825_MOESM12_ESM.xlsx-GWAS_PD-Unnamed_0
Caption: ratio greater than 1.1 based on the European Bioinformatics Institute GWAS Catalog (Supplementary Data **9**)  Supplementary Data 9
Genes (67): AGAP1, BAG3, BCKDK, BIN3, BST1, CAB39L, CAMK2D, CCDC62, CCNT2, CD38, COQ7, CTSB, DDRGK1, DLG2, ELOVL7, FAM171A1, FAM47E, GALC, GBA1, GBF1, GCH1, GPNMB, GPR65, HLA-DQB1, IL1R2, INPP5F, IP6K2, ITGA2B, ITGA8, ITIH1, ITPKB, KLHL7, KTN1, LRRK2, LSM7, LTK, MAP4K4, MAPT, MCCC1, MICU3, NCKIPSD, NDUFAF2, NUCKS1, OGFOD2, PAM, PRAG1, RIT2, SATB1, SCN2A, SCN3A, SH3GL2, SIPA1L2, SLC41A1, SNCA, SORBS3, SPTSSB, STK39, SYT17, SYT4, TBC1D5, TMEM175, TMEM229B, TMPRSS9, TOX3, VPS13C, ZNF184, ZNF646

Column: 41467_2023_42825_MOESM15_ESM.xlsx-Endothelial_Cells-Negative_binomial_generalized_mixed_model_Bonferroni_correction
Caption: restricted to one cell type, suggesting cell-type-specific transcriptional responses to AD pathophysiology (Supplementary Data **12**)  Supplementary Data 12
Genes (15): ADK, CSNK2A2, GASK1B, INPP1, INTS12, MAPKBP1, MOB1B, NNMT, NTN1, PIGU, PLEKHM1, PRTG, PTGER4, TUBB6, UNK

Column: 41467_2023_42825_MOESM15_ESM.xlsx-SMC-Negative_binomial_generalized_mixed_model_Bonferroni_correction
Caption: restricted to one cell type, suggesting cell-type-specific transcriptional responses to AD pathophysiology (Supplementary Data **12**)  Supplementary Data 12
Genes (36): ADCY1, ARSJ, ATP2A2, B4GALT5, BACE2, CASC3, CCNH, CD58, CLIC6, CORO1C, DACH1, DICER1, DPYD, GUCY1A1, HDAC7, ILF3, INTS12, ITGA8, ITGB5, LURAP1L, NEURL1B, NR4A1, OXR1, PTAR1, RBM24, SFMBT2, SLC44A1, SLCO3A1, SMAD5, SMAP2, SNX29, SRSF3, TMEM50A, TRIM2, TSPYL2, USP2

Column: 41467_2023_42825_MOESM15_ESM.xlsx-Fibroblasts-Negative_binomial_generalized_mixed_model_Bonferroni_correction
Caption: restricted to one cell type, suggesting cell-type-specific transcriptional responses to AD pathophysiology (Supplementary Data **12**)  Supplementary Data 12
Genes (201): ABCA8, ABHD6, ABLIM3, ACSL3, ACSS3, ADAM10, ADGRV1, AFF1, AGBL4, AHCYL2, AKAP9, ANKRD12, ANKRD17, ANKS1A, ARL15, ASS1, ATRNL1, AVPI1, BAIAP2L1, BAMBI, BMP6, BTBD9, C1QTNF7, CACYBP, CALCOCO1, CALCRL, CARHSP1, CBY1, CCT3, CDKN1C, CERS2, CHORDC1, COCH, COL1A2, COL3A1, COL5A2, CPD, CXXC4, CYBRD1, CYP1B1, DAAM1, DCAKD, DCLK1, DNAJB6, DSTN, EDA, EPB41L4A, EPM2AIP1, ERO1A, ESYT2, ETNK1, EYA1, EYS, FARP2, FAT1, FBXO25, FER, FGD4, FKBP5, FOS, FOXC2, FOXD1, GABPB2, GALNT1, GCFC2, GGNBP2, GHR, GIGYF1, GJB6, GOLIM4, GPI, GREB1, GRIA3, GSG1L, HIVEP1, HLF, HOOK3, HP1BP3, HPCAL1, HSP90AB1, HSP90B1, HSPA4, HSPA4L, HSPH1, HYCC1, ITPKB, ITPR2, JAG1, JRKL, KCNMA1, KCTD6, LARP1, LRRK2, LRRTM3, MACROD1, MAN2A1, MIDN, MSX1, MT-ND1, NCOA1, NCOA2, NEDD4, NLK, NR3C1, NSD3, NUP210L, NXN, OSTC, OXSR1, PAM, PARVA, PDE5A, PDLIM5, PDS5A, PIGN, PIP5K1C, PLEKHH2, PODN, PPM1K, PPP2R2A, PPP2R5A, PRKCA, PRKN, PRXL2A, QKI, R3HDM1, RAB11FIP3, RAB27B, RAI14, RETREG1, REV3L, RFLNA, RHBDF2, RIN2, RIPOR2, RLF, RPS27L, S100A11, SAMD12, SAMD4A, SAT1, SELENOO, SGK1, SLC12A6, SLC25A33, SLC26A2, SLC26A6, SLC2A1, SLC2A3, SLC3A2, SNTA1, SNX3, SNX8, SORBS2, SPAG9, SPDYA, SSX2IP, STARD13, STK24, STK38, SUMF1, TBC1D8, TBCK, TCF4, TFCP2, TFPI, THUMPD2, TLR4, TMEM120B, TMEM59, TMEM68, TMTC1, TOB1, TPGS2, TRIM2, TSHZ1, TTC23, TUB, TWIST2, VWF, WNK1, WWP1, ZBTB21, ZEB2, ZIC4, ZNF10, ZNF141, ZNF146, ZNF334, ZNF33A, ZNF483, ZNF487, ZNF519, ZNF609, ZNF644, ZNF704, ZNF718, ZNF721, ZNF875, ZNF891, ZRANB3

Column: 41467_2023_42825_MOESM15_ESM.xlsx-Immune_cells-Negative_binomial_generalized_mixed_model_Bonferroni_correction
Caption: restricted to one cell type, suggesting cell-type-specific transcriptional responses to AD pathophysiology (Supplementary Data **12**)  Supplementary Data 12
Genes (65): ADGRG1, ALG13, APOLD1, ARFGAP3, ASCC3, BAIAP2, BRWD3, C6orf62, CCDC50, CDK8, CHKA, CPNE2, CYSTM1, DDX3X, DDX60L, DICER1, EMSY, EPRS1, FAM50A, FCGRT, FER, FGFR1, FSCN1, GCNT1, GIGYF1, GPC6, H1-0, HDAC5, IL6R, ING1, ITGA4, KCNK6, KDM4B, LPAR6, MARCHF1, MDFIC, MECOM, MGST2, MKRN1, NAPA, NR4A1, NUPR1, PCSK5, PLAUR, POLG2, PPM1H, PPME1, PTPRE, RPS2, RPS23, RPS24, SEL1L, SH3BGRL, SLC7A7, STX5, SUFU, TMEM39A, TNRC18, TRPC4AP, TTC17, UBALD2, VNN1, WDR45B, WDR74, ZMYM4

Column: 41467_2023_42825_MOESM5_ESM.xlsx-Endo_1-Wilcoxon_Rank_Sum_Test_implemented_in_Seurat_FindMarkers
Caption: 1. We employed a modified VINE-seq14 protocol to facilitate vascular nuclei extraction and recovered 46,1**2**  Supplementary Data 2
Genes (296): ABCB1, ABCC4, ABCD3, ABCG2, ABLIM1, ACKR1, ACSL4, ACTR3, ADAMTS6, ADAMTS9, ADGRG6, ADGRL2, ADGRL3, ADGRL4, ADIPOR2, AFDN, AFF3, AGFG1, AKAP12, AKT3, ANKS1A, ANO2, AP3S1, APOLD1, ARHGAP26, ARHGAP29, ARHGEF3, ARL5B, ASAP1, ATP10A, ATP11A, ATP1A1, ATP8B1, B2M, BACE2, BAIAP2, BBS9, BMPR2, BNC2, BNIP3, C1GALT1, C1orf21, CADPS2, CALCRL, CAMK2D, CAPZA2, CCNL1, CCNY, CCSER1, CD59, CDH11, CDH2, CDH23, CDYL2, CEMIP2, CFH, CFLAR, CGNL1, CHN1, CHSY1, CLDN5, CLEC2B, CLIC4, CMIP, CNKSR3, CNOT6L, CNOT8, COG7, COL25A1, CPD, CPE, CPNE8, CRIM1, CYTH1, DNM3, DOCK9, EEF1A1, EGFL7, EGLN1, ELL2, ELOVL7, EPAS1, EPB41L4A, EPHA4, ERG, ERO1A, ESYT2, ETS2, FGFR1, FKBP5, FLI1, FLT1, FLVCR2, FNIP2, FOXO1, FRYL, GABARAPL1, GALNT15, GALNT18, GLIS3, GNA14, GNAQ, GNB4, GRB10, HERPUD1, HIF3A, HIPK3, HLF, HMBOX1, HSP90B1, HSPA5, IER3, IFNAR2, IFNGR1, IL18R1, IL1R1, IL33R, IL4R, IL6R, IL6ST, IRAK3, ITGA6, ITGAV, ITM2A, JAK1, KANK1, KAT6A, KCTD8, KLF2, KLF6, KLF7, KLF9, LDB2, LDHA, LDLRAD3, LEF1, LHFPL6, LIFR, LIMCH1, LMBR1, LRBA, LRCH1, LRRC1, LYST, MCF2L, MCTP1, MECOM, MEF2A, MGP, MMRN1, MRTFB, MXI1, MYH9, MYO1E, MYOF, MYRIP, NALF1, NAMPT, NCOA1, NDRG1, NEDD4, NEDD9, NFIB, NFKBIA, NKTR, NOSTRIN, NOVA1, NPAS2, NR3C2, NUAK1, NXN, OSMR, PAPSS2, PARD6G, PCK1, PDE10A, PDE4D, PDK4, PDLIM1, PECAM1, PELI2, PGM5, PIK3C2A, PIP5K1C, PITPNM2, PKHD1L1, PKP4, PLA1A, PLA2G4A, PLCB4, PLCXD3, PLEKHG1, PLIN2, PLOD2, PLSCR4, PODXL, PON2, POSTN, PPP1CB, PREX2, PRICKLE2, PRKCH, PRRC2C, PRSS23, PTMA, PTPN14, PTPRB, PTPRM, PXN, RAB7A, RALGAPA2, RAMP3, RAPGEF4, RAPGEF5, RASAL2, RBMS2, RBMS3, RFX3, RHOA, RIN2, RNF115, RNF145, RPGR, RPS6KA2, RUNX1T1, RYR3, SAMD12, SAMD5, SASH1, SCARB1, SEC14L1, SEMA6A, SERPINE1, SGMS1, SH3BGRL2, SHROOM2, SHROOM4, SLC1A1, SLC2A1, SLC2A3, SLC6A6, SLC7A1, SLC7A5, SLCO2A1, SLCO4A1, SMAD9, SNTG2, SOD2, SORT1, SPAG9, SPARCL1, SQSTM1, SRPX, ST6GAL1, ST6GALNAC3, ST8SIA6, STOM, STOX2, SUN1, TANC1, TBC1D4, TCF4, TEAD1, TEK, TGFBR3, TIMP3, TIPARP, TJP1, TLE1, TLL1, TMSB4X, TMTC1, TMTC2, TNFAIP3, TNFRSF10B, TPO, TRPM6, TSHZ2, TXNIP, UBC, UNC13B, USP54, USP6NL, UVRAG, VCAM1, VWF, WTAP, WWTR1, YBX3, ZBTB16, ZFAND5, ZFPM2, ZFYVE28, ZMYND8, ZNF385D, ZNF521

Column: 41467_2023_42825_MOESM5_ESM.xlsx-Endo_2-Wilcoxon_Rank_Sum_Test_implemented_in_Seurat_FindMarkers
Caption: 1. We employed a modified VINE-seq14 protocol to facilitate vascular nuclei extraction and recovered 46,1**2**  Supplementary Data 2
Genes (197): A2M, ABL2, ABR, ACACB, ADAMTS1, ADAMTS6, ADD1, ADGRF5, ADGRL4, ADIPOR2, AFDN, AHCTF1, AKAP13, AKT3, ALPL, ANKRD28, ANO2, APBB2, APP, ARGLU1, ARHGAP26, ARHGAP31, ARHGEF28, ARID5A, ARL15, ATP10A, ATP13A3, ATP1A1, B2M, BAALC, BAG3, BCR, BMP6, BMPR2, BMX, CAPZA2, CD59, CDC42BPA, CDH13, CDK17, CHSY1, CLDN5, CMTM8, CNOT8, COBLL1, COL8A1, CP, CPAMD8, CPNE8, CRIM1, CTTNBP2NL, DEPP1, DKK2, DNAJB1, DOCK1, DOCK9, DUSP1, DUSP5, EFNA5, EFNB2, ELMO1, ELN, ELOVL7, EMCN, EMP1, ENG, EPAS1, EPHA4, ERG, EXOC6, EXOC6B, FAT4, FBLN5, FGF2, FLNB, FLT1, FNDC3B, FOXO1, FUT8, GAREM1, GARRE1, GFOD1, GJA5, GMDS, GRB10, GRB14, HEG1, HERPUD1, HEY1, HLA-E, HMCN1, HOMER2, HSP90AA1, HSP90AB1, HSPA1A, HSPA5, HSPB1, HSPG2, HSPH1, IGF1R, IGFBP3, ITGA9, ITPRID2, ITSN2, KCTD12, KIF13B, LAMA3, LDB2, LIMCH1, LINGO1, LMCD1, MAGI1, MAGI3, MAST4, MCTP1, MECOM, MET, MGP, MSI2, MSN, MTUS1, MYO1E, MYRIP, NEBL, NEDD9, NKAIN2, NOS1AP, NOTCH4, NR4A1, NXN, PALMD, PCDH11X, PCSK5, PDZD2, PECAM1, PELI1, PIK3C2B, PLCB4, PLCG2, PLEKHG1, PLPP1, PLXNA2, PODXL, PREX2, PTGS2, PTK2, PTPN14, PTPRB, PTPRG, PTPRJ, PTPRM, RAPGEF1, RAPGEF2, RAPGEF5, RASGEF1B, RASGRF2, RFTN1, RIN2, RNF144B, ROR1, RPGR, RPS6KA2, RPS6KA5, SAMD12, SEC14L1, SEMA3G, SERPINE2, SERPINH1, SETBP1, SLC45A4, SLCO4A1, SMAD6, SPOCK1, ST6GALNAC3, ST8SIA6, STOM, SWAP70, SYNE2, SYNJ2, TANC1, TCF4, TCF7L1, TEK, TGM2, THSD7A, TIMP3, TLE1, TMTC1, TOX, TSPAN9, UBC, UTRN, VEGFC, VGLL4, VWF, WWTR1, ZEB1

Column: 41467_2023_42825_MOESM5_ESM.xlsx-Fibro_1-Wilcoxon_Rank_Sum_Test_implemented_in_Seurat_FindMarkers
Caption: 1. We employed a modified VINE-seq14 protocol to facilitate vascular nuclei extraction and recovered 46,1**2**  Supplementary Data 2
Genes (130): ABCA8, ADAMTSL3, AGBL1, AHCYL2, AKAP9, ALCAM, APCDD1, ARHGAP21, ASTN2, BACH2, BICC1, BMP5, BMPER, BMPR1B, BNC2, C8orf34, CACNA2D3, CACNB2, CD55, CDON, CEMIP, CHRM3, CHSY3, CLDN11, CLMP, CLU, COL11A1, COL23A1, CPLANE1, CYP1B1, CYP3A5, DNAH14, DSP, EVA1C, EYA1, EYA2, EYS, FAM20A, FAM91A1, FARP2, FAT3, FBXL7, FBXO32, FER1L6, FGF7, FGFR2, FHIP1A, FMNL2, FOXP1, FOXP2, FSTL4, GADL1, GMDS, GNAL, GPC6, HDAC4, IGFBP5, ILDR2, INSR, JAM3, KCNMA1, KIAA1217, LEPR, LGR4, LINGO2, LRP1, LRP1B, MAPK10, MAST4, MSI2, NEBL, NHSL2, PAQR5, PDE7B, PDGFD, PDZRN4, PHLDB2, PIEZO2, PITPNC1, PKP2, PLEKHA6, PLXNA4, PPFIBP1, PPM1H, PRDM6, PRKAG2, PRKCA, PRRX1, PTGDR, PTGDS, PTPN13, RETREG1, SAMD4A, SCARA5, SEMA3C, SH3PXD2A, SIK2, SIPA1L1, SLC22A23, SLC24A3, SLC26A2, SLC26A3, SLC39A11, SLC39A14, SLC47A1, SLC4A4, SLC7A2, SLC9B2, SLIT2, SMOC1, SNED1, SPTLC3, STK24, STK39, STXBP6, TACC1, TBC1D8, TBX15, TENM2, THSD4, TMEM108, TMOD1, TP63, TRPM3, UACA, UAP1, UNC5C, USH1C, VEGFA, WWTR1

Column: 41467_2023_42825_MOESM5_ESM.xlsx-Fibro_2-Wilcoxon_Rank_Sum_Test_implemented_in_Seurat_FindMarkers
Caption: 1. We employed a modified VINE-seq14 protocol to facilitate vascular nuclei extraction and recovered 46,1**2**  Supplementary Data 2
Genes (122): ABCA10, ABCA8, ABCA9, ACSS3, ADAM12, ADAMTS12, ADAMTSL3, AGBL4, AHNAK, ALDH1L1, ANKH, APOD, ARNT2, ATP1A2, ATP1B3, BICC1, C7, CEMIP, CFH, CHST15, CLDN11, CLMP, COL11A1, COL1A2, COLEC12, CSMD2, DAPK1, DCN, DIXDC1, DLG2, EHBP1, EPHA7, EYA1, F3, FAM20A, FBLN1, FBN1, FGF13, FGF7, FLRT2, FOXP2, GPC6, GPM6A, GRAMD2B, GREB1, HECW1, HS3ST5, ITGA8, ITIH5, ITSN1, KANSL1L, KAZN, KCNK2, KCNQ3, KCNT2, LAMA2, LAMA4, LAMB1, LEPR, LPAR1, LRFN5, LRP1B, MAGI2, MAMDC2, MAPK10, MAPK4, MCC, MDGA2, MID1, MYRIP, NAV2, NEBL, NHSL2, NID1, NOVA1, NR2F1, NRG1, NTRK3, PARD3, PDE7A, PDZRN4, PID1, PKP2, PLEKHA5, PLEKHG4B, PNISR, PPFIBP1, PPM1H, PRICKLE1, PRKAG2, PRKCA, PRRX1, PTGDS, PTN, PTPN13, RANBP3L, RNF220, ROBO1, ROBO2, RORA, SH3D19, SIK2, SLC13A3, SLC16A12, SLC20A2, SLC24A3, SLC6A1, SLC6A20, SLC7A11, SLC7A2, SLCO1A2, SNED1, SON, SPATA6, SVIL, SYTL4, TMEM132C, TRPM3, UACA, UAP1, USP53, ZIC1

Column: 41467_2023_42825_MOESM5_ESM.xlsx-Mural_1-Wilcoxon_Rank_Sum_Test_implemented_in_Seurat_FindMarkers
Caption: 1. We employed a modified VINE-seq14 protocol to facilitate vascular nuclei extraction and recovered 46,1**2**  Supplementary Data 2
Genes (199): ACKR3, ACTA2, ACTB, ACTN1, ACTN4, ADAMTS1, ADAMTS9, ADCY3, ADCY5, ADCY9, ADIRF, AEBP1, AKAP6, ANGPT1, ANKS1B, AOPEP, APBB2, ARHGAP10, ARHGAP17, ARHGAP6, ARHGEF10L, ARHGEF7, ATP2A2, AXL, BMPR1A, BTBD9, C11orf96, CACNA1C, CACNA2D1, CACNB2, CALD1, CAMK2G, CARMIL1, CBL, CDH6, CLMN, CNN1, CNNM2, COL14A1, COL18A1, COL4A1, COL4A2, CPED1, CRISPLD2, CSPG4, CSRP1, CTBP2, CTNNA3, DGKB, DGKG, DGKH, DLC1, DMD, DSTN, DTNA, DYNC1I1, EBF1, ECE1, EDIL3, ELL2, ENAH, EPS8, ERBB4, ETV6, FAM107B, FAM13C, FBXO32, FHL1, FHL5, FILIP1, FLNA, FRMD4A, FRY, GALNT17, GRID2, HIP1, HIPK2, HS6ST3, HSPB1, IGFBP7, IMMP2L, INPP4B, INPP5A, IRAG1, ITGA1, ITGA8, ITPR1, JAG1, JPH2, KALRN, KCNAB1, KIRREL1, KLF12, LAMC1, LDB3, LMOD1, LPP, LTBP1, MAML2, MAML3, MAP1B, MAP3K20, MAP3K5, MAPRE2, MCAM, MFGE8, MPP7, MPRIP, MSRB3, MYH11, MYL6, MYL9, MYLK, MYO1D, MYOCD, MYOM1, NBEAL1, NEXN, NFASC, NHS, NIBAN1, NOTCH3, NR4A1, NTN4, PALLD, PARD3B, PBX1, PDE1A, PDE3A, PDE4D, PDE5A, PDGFRB, PDLIM3, PDLIM5, PDZRN4, PHACTR1, PIP5K1B, PLCE1, PLS3, PPFIA2, PPM1L, PPP1R12A, PPP1R12B, PRDM16, PRKG1, PRUNE2, PTP4A3, PTPRG, PTPRK, RBPMS, RCAN2, RGS6, RHOB, RNF152, ROCK2, ROR1, RYR2, SDK1, SGIP1, SH3RF3, SIK3, SLC22A3, SLC38A11, SLIT3, SLMAP, SMURF1, SNTB1, SORBS1, SORBS2, SORT1, SOX5, SOX6, SPARCL1, SSBP2, SSBP3, SVIL, SYNPO2, TAGLN, TBC1D1, TBX18, TBX2, TMEM131L, TNS1, TPM1, TPM2, TPM4, TRABD2B, TTLL7, UBA2, UBE2E2, UNC13C, UNC5C, UTRN, VCL, WTIP, WWOX, ZBTB7C, ZFHX3, ZIC1

Column: 41467_2023_42825_MOESM5_ESM.xlsx-Mural_2-Wilcoxon_Rank_Sum_Test_implemented_in_Seurat_FindMarkers
Caption: 1. We employed a modified VINE-seq14 protocol to facilitate vascular nuclei extraction and recovered 46,1**2**  Supplementary Data 2
Genes (206): ABCC9, ACTA2, ACTG2, ADAM19, ADAMTS1, ADAMTS2, ADAMTS4, ADCY3, ADGRB3, ADGRL3, AGAP1, AKAP12, ANGPT1, ANK3, ANO3, AOPEP, ARHGAP10, ARHGAP42, ARHGAP6, ARID5B, ASAP1, ATXN1, BCL2, BCL6, C2CD2, CACNA1C, CACNB2, CALD1, CBLB, CCDC3, CCN2, CD44, CDH13, CDH6, CERS6, CFH, CHSY3, CLSTN2, CNN3, CNTN4, COL14A1, COL1A1, COL1A2, COL3A1, COL4A1, COL4A2, COL5A1, COL5A2, COL6A1, COL6A2, COL6A3, CORO2B, CRIM1, CRISPLD2, CTDSPL, DAAM1, DCLK1, DENND2B, DGKG, DIAPH2, DLC1, DMD, DST, EBF1, ECE1, EDIL3, EDNRA, ENAH, ENTREP2, EPHA3, EPS8, EXT1, EYA1, EYA4, FARP1, FGF10, FHL1, FHL5, FN1, GEM, GHR, GLIS3, GPC6, GRAMD2B, GRID1, GRIK2, GRIN2A, GRK5, GUCY1A1, HIP1, ID4, IGFBP5, IGFBP7, IMMP2L, INHBA, INPP4B, IRAG1, ITGA11, ITGA8, ITGBL1, JAG1, KCNT2, LAMA3, LARGE1, LHFPL6, LMCD1, LMOD1, LPL, LPP, LTBP1, MAML2, MAP1B, MAPK10, MID1, MPDZ, MPRIP, MTHFD1L, MYH11, MYH9, MYLK, MYO1B, NAALADL2, NALCN, NAV2, NCALD, NCKAP5, NEURL1B, NFASC, NFIA, NHS, NIBAN1, NID1, NLGN1, NOTCH3, NPAS3, NR2F2, NRP1, NTM, NTRK3, OSMR, PALLD, PARD3, PARD3B, PBX1, PCDH7, PCGF5, PDE1C, PDE3A, PDE4D, PDE5A, PDE8A, PDE8B, PDLIM3, PDLIM5, PID1, PLEKHA5, PLPP3, PPP1R12B, PRKG1, PTEN, RBM20, RBMS3, RBPMS, RCAN2, RERG, REV3L, RFTN1, RNF152, ROBO1, ROCK2, RORA, SASH1, SEMA5A, SETBP1, SGIP1, SH3D19, SLC24A3, SLIT2, SLIT3, SLMAP, SMOC2, SMURF1, SNCAIP, SORBS1, SPECC1, SPHKAP, STK39, SVIL, SYNPO2, SYTL2, TBX15, TBX18, TFPI, TIMP3, TMOD1, TNS1, TPM1, TPM4, TRABD2B, TRAM2, UACA, VCL, VGLL3, XYLT1, YAP1, ZEB2

Column: 41467_2023_42825_MOESM5_ESM.xlsx-Immune_1-Wilcoxon_Rank_Sum_Test_implemented_in_Seurat_FindMarkers
Caption: 1. We employed a modified VINE-seq14 protocol to facilitate vascular nuclei extraction and recovered 46,1**2**  Supplementary Data 2
Genes (376): ABCA1, ABHD3, ABR, ACSL1, ACSL3, ADAM28, ADAM9, AFF1, AGFG1, AKAP10, AKAP13, ALOX5, AMD1, AMPD3, ANKRD11, ANKRD44, ANXA1, AOAH, AP2A2, APBB1IP, ARAP2, ARHGAP15, ARHGAP18, ARHGAP22, ARHGAP24, ARHGAP26, ARHGAP5, ARHGAP6, ARRB2, ARRDC3, ASAH1, ATF3, ATF6, ATG7, ATM, ATP1B1, ATP1B3, ATP6V0A1, ATP6V1B2, ATP8B4, B3GNT5, B4GALT1, BACH1, BASP1, BCAS2, BCAT1, BMP2K, BNIP3L, C1QA, C5AR1, CAB39, CD163, CD163L1, CD74, CD83, CD86, CELF2, CEMIP2, CEP170, CERS6, CHD1, CHD7, CHN2, CHST11, CIITA, CLEC7A, CLK1, CMTM7, COLEC12, CPEB4, CPM, CPVL, CREM, CSF1R, CSGALNACT1, CTSB, CYRIA, CYRIB, CYTH1, DDX3X, DENND1A, DGKD, DIP2B, DISC1, DMXL2, DNAAF9, DNAJA1, DNAJB6, DNAJC5, DOCK11, DOCK2, DOCK4, DOCK8, DPYD, DUSP10, EDA, EEIG2, EIF4A3, ELF1, ELL, ELMO1, EMILIN2, EPB41L3, EPS15, ETV6, F13A1, FAM110B, FAM13A, FCGR2A, FCHO2, FCHSD2, FDFT1, FGD4, FGF13, FHIT, FKBP5, FMN1, FNDC3A, FOS, FOXN3, FOXO3, FRMD4A, FRMD4B, FTH1, FTL, FYB1, GAB2, GAS2L3, GAS7, GK, GLUL, GNA13, GNAQ, GPR183, GPRIN3, GRAMD1B, GRB2, GRK3, H2AC6, H2BC5, H3-3A, H3-3B, HCK, HCLS1, HDAC9, HELZ, HERPUD1, HIF1A, HK2, HLA-DRA, HLA-DRB1, HMOX1, HS3ST4, HSP90AA1, HSP90AB1, HSPD1, HSPH1, IDI1, IFNGR2, IFRD1, IKZF1, IL10RA, INPP5D, INSIG1, IQGAP2, IRAK3, IRF8, IRS2, ITPR2, ITSN1, IVNS1ABP, JARID2, JDP2, JUN, KCNQ1, KCNQ3, KIF16B, KLHL6, KYNU, LAPTM5, LCP2, LDLRAD4, LGMN, LIMD1, LITAF, LPAR6, LRMDA, LRRK2, LYN, LYVE1, MAF, MAFB, MAML2, MAML3, MAN1A1, MANBA, MAP2K1, MAP3K8, MAT2A, MB21D2, MBP, MEF2C, MERTK, MFSD1, MGAT1, MGAT4A, MGAT5, MITF, MPPED2, MRC1, MS4A4A, MS4A6A, MSR1, MTSS1, MXD1, MYLIP, MYO1F, MYO5A, MYO9B, NAMPT, NCKAP1L, NCKAP5, NHSL1, NPL, NR4A2, NUFIP2, NUMB, NXF1, OGFRL1, P4HA1, PABPC1, PABPC4, PAG1, PDE3B, PDE4B, PEAK1, PFKFB3, PHF20, PID1, PIK3AP1, PIK3R1, PIK3R5, PLAUR, PLEK, PLIN2, PLTP, PLXDC2, POLR2A, PPARD, PPP1R10, PRDM1, PREX1, PRKCB, PSAP, PSD3, PTK2B, PTPRC, PTPRE, PTPRJ, PYGL, QKI, QTMAN, RAB1A, RAB20, RAB31, RAB7A, RANBP2, RAPGEF1, RAPH1, RASA2, RBM47, RBPJ, REL, RGL1, RGS1, RGS2, RHBDF2, RIN3, RNASE1, RNF13, RNF130, RNF144B, RNF149, RNF150, RREB1, RUNX1, SAMSN1, SAT1, SCN9A, SDCBP, SELENOP, SESN1, SFMBT2, SGK1, SH2B3, SH3BP5, SH3TC1, SIPA1L1, SKAP2, SLA, SLC11A1, SLC16A10, SLC1A3, SLC20A1, SLC2A3, SLC2A9, SLC49A4, SLC4A7, SLC8A1, SLC9A9, SLCO2B1, SMAP2, SNCA, SND1, SNX29, SNX6, SNX9, SPIDR, SPP1, SPRED1, SPTLC2, SRGAP1, SRGAP2, SRGAP2B, SRGAP2C, SRGN, SRSF7, SSH2, ST3GAL1, ST8SIA4, STAB1, STARD13, STK10, STK17B, STX7, SUMF1, SUSD6, SYK, TAOK3, TBC1D14, TBC1D22A, TBC1D5, TBXAS1, TET2, TET3, TEX14, TFEC, TFRC, TGFBI, TGFBR1, THEMIS2, TMEM163, TNFRSF1B, TNS3, TRA2B, TRPM2, TRPS1, TTN, UBAC2, UBASH3B, USP15, USP36, USPL1, VAV3, VCAN, VEGFA, VMP1, WDFY2, WDFY3, ZC3HAV1, ZEB2, ZFP36L1, ZFP36L2, ZNF331, ZNF710, ZSWIM6
